Paper: PMC9238178
Gene lists read by software from the paper's tables and supplementary files (Rummagene). Names were converted to human gene symbols, whatever the organism studied; row order is not kept.

Column: 12964_2022_907_MOESM4_ESM.docx-0-Gene
Caption: mRNA levels of 18sRNA, IL-6, tumour necrosis factor-α, IL-8, IL-10, ASC, AIM2, NLRC4, and NLRP**3**  Additional file 3. Table 1. The gene sequence primer of qRT-PCR
Genes (5): NLRP3, IL6, NLRC4, AIM2, IL10
